Paper: PMC7564202
Source: Rummagene, which extracts columns of genes from supplementary tables. Genes are given as human symbols even where the study used another organism, and not in the table's order.

Column: vaccines-08-00522.nxml--Antibody
Caption: flow cytometry. The cells were harvested and stained with a combination of fluorochrome-conjugated antibodies (**Table 1**)  List of flow cytometry antibodiesB220B7H1c-kitCCR4CCR5CCR7CD103CD11bCD11cCD14CD172aCD205CD24CD3CD31CD4CD40CD44CD62LCD80CD86CD8aF4/80Gr-1IL-4RaMHCI class IINK1.1Sca-1Streptavidin
Genes (15): CCR4, CCR5, CCR7, CD14, CD24, CD274, CD4, CD40, CD44, CD80, CD86, ITGAE, PECAM1, PTPRC, SELL
